Paper: PMC12589488
Gene lists read by software from the paper's tables and supplementary files (Rummagene). Names were converted to human gene symbols, whatever the organism studied; row order is not kept.

Column: 41467_2025_65343_MOESM13_ESM.xlsx-Table_10A_-_AP-1_related_genes-Unnamed_1
Genes (212): ABCC12 ABL2 ADAMTS16 AGAP1 AGRP AK5 AKAP6 ANK2 ANKS1B ANO4 ANXA5 APBA2 ARHGAP26 ARHGEF38 ARID5B ATG10 ATP2B2 ATP6V1A ATXN1 B3GALT1 BABAM2 BMPER BTBD3 BTBD8 CACNA1C CACNA1E CACNA1I CACNG3 CADPS CADPS2 CARTPT CBFA2T3 CCSER1 CDC42BPA CDH2 CDK5RAP2 CERS6 CETN3 CHST3 CLDN16 CLVS1 CNRIP1 CNTN4 CNTNAP1 CNTNAP2 COL4A2 COLEC10 CSMD1 CSMD2 CTNNA3 CYFIP2 DCUN1D4 DEPDC5 DGKB DLG2 DLGAP1 DLGAP2 DMD DNAJC6 DOCK10 DPP10 DST EFNA5 ELMO1 EML6 ENOX1 ENPP3 ENTREP2 EPHA3 ERC2 ERCC3 EXOC2 FBXL17 FBXO3 FGF14 FGFR2 FMNL2 GABBR2 GABRB2 GADD45G GALNT17 GALNTL6 GNG12 GPC6 GPR158 GRAMD2A GRIA2 GRIK1 HCN1 HIVEP2 HIVEP3 HK1 HNRNPLL HPGD HSD17B12 IGFALS IMMP2L IQCM IQGAP1 ITPR1 JMJD1C KCNC2 KCNH1 KCNMA1 KIF5C KSR2 LRRC3B LRRC4C LRRTM3 LURAP1L LUZP1 MAP2 MAST4 MBNL2 MCTP1 MEF2C MICU1 MRPL39 MRPS23 MSN MYO16 MYO5A MYT1L NCALD NEGR1 NELL2 NF2 NHSL1 NIBAN2 NKAIN2 NKAIN3 NOD2 NOL4 NRG1 NRXN1 NRXN3 NUTF2 OLFM1 OSBPL3 PAM PAPPA PARD3B PATJ PCDH15 PDE4D PGAP1 PHACTR1 PIGK PLCB1 PLCL1 PLCXD3 PLEKHA5 PLPPR5 PLXNA2 PPHLN1 PPM1E PREX1 PREX2 PRICKLE2 PSD3 PSMD1 PTPRD PTPRF PTPRG PXDN PXK PXYLP1 RAPGEF4 RBFOX3 RGL1 RGS22 RIT2 RNF150 RYR3 SAMD4A SBF2 SEMA4F SFRP1 SGCZ SGSM2 SKIL SLC12A6 SLC25A17 SLC38A9 SLC44A1 SLC44A5 SMAD3 SORBS2 SPINT1 SPOCK1 SPTB ST6GALNAC3 ST6GALNAC5 STMN2 SYNPR TENM2 TEX36 TMEM131 TMTC2 TNIK TNS3 TOX3 TRANK1 TRDMT1 TRIO UBAC2 UBE2QL1 UNC80 WDFY3 WDR19 XKR4 ZMIZ1

Column: 41467_2025_65343_MOESM13_ESM.xlsx-Table10C_-_synGO-Supplementary_Data_10_GO_of_AP-1_related_genes; 41467_2025_65343_MOESM13_ESM.xlsx-Table10C_-_synGO-Unnamed_1; 41467_2025_65343_MOESM13_ESM.xlsx-Table10C_-_synGO-Unnamed_2
Genes (74): ABL2 AGAP1 ANKS1B ANXA5 APBA2 ATP2B2 ATP6V1A BTBD8 CACNA1C CACNA1E CACNG3 CADPS CADPS2 CDH2 CNRIP1 CNTNAP1 CNTNAP2 CSMD2 CYFIP2 DGKB DLG2 DLGAP1 DLGAP2 DMD DNAJC6 DOCK10 EFNA5 ELMO1 EPHA3 ERC2 EXOC2 FMNL2 GABBR2 GABRB2 GNG12 GPC6 GPR158 GRIA2 GRIK1 HCN1 HNRNPLL IQGAP1 ITPR1 KCNC2 KCNH1 KCNMA1 KIF5C LRRC4C LRRTM3 MAP2 MCTP1 MYO5A NEGR1 NRG1 NRXN1 NRXN3 OLFM1 PHACTR1 PLCB1 PLCXD3 PLEKHA5 PRICKLE2 PSD3 PTPRD PTPRF RAPGEF4 SAMD4A SEMA4F SPOCK1 SPTB SYNPR TENM2 TNIK TRIO
